Paper: PMC12328210 (part 2 of 2)
Gene lists read by software from the paper's tables and supplementary files (Rummagene). Names were converted to human gene symbols, whatever the organism studied; row order is not kept.

Column: 41559_2025_2748_MOESM5_ESM.xlsx-T_ecaudatus_disambig_calls-Unnamed_6
Genes (408): PROK2, AREG, FTH1, PPBP, CCL28, IL12B, WNT6, TSLP, ALOX5, RARRES2, IGFBP5, SLC6A6, IL10, NODAL, IL6, SLC18A2, IL5, SST, SLC6A9, CXCL2, BMP6, APOA1, CXCL14, NPB, ALOX5AP, POMC, GDF11, C1QL1, SAA1, LCN2, TAFA5, GGT1, PPIA, WNT7A, CYP27B1, TNFSF14, IL7, DHH, NMS, LEFTY2, IL17F, IL1A, TNFSF4, NMB, FGF17, LGALS3, CCL21, NPY, AKR1C3, INSL3, RNLS, TNFSF15, CXCL1, BMP15, IL36A, SLC29A4, NPFF, CHAT, SLC5A7, CCL2, CLCF1, LIF, IL11, TNFSF8, C1QL3, IGF1, NMU, WNT4, ASIP, ADIPOQ, CALCB, CXCL9, FGF23, CXCL12, GAST, IFNB1, IL18, RLN3, FGF6, IL16, SLC6A12, SLC10A4, FGF2, SLC1A2, GDF5, IL15, SRD5A1, SLC6A11, AGT, IL13, SLC32A1, IL21, OSM, CGA, AGRP, THPO, WNT16, C8G, IFNK, IGFBP3, LTA4H, FGF19, SRD5A2, NPW, IFNL1, AKR1B1, PSAP, SLC6A1, GDF7, DHRS9, SLC29A2, MST1, TSHB, GAS6, IHH, CXCL11, VEGFC, GDF15, WNT5B, CCL22, IL36G, HGF, FGF21, C1QL4, DPEP2, NTS, FDX1, F2, TBXAS1, WNT7B, ALDH1A2, CALCA, PTGDS, CXCL8, HDC, GNRH2, LEFTY1, CCL17, NSMF, SPX, UBASH3B, IGF2, PLG, GGT5, CYP19A1, DIO3, CTSG, BMP10, VEGFB, ADCYAP1, CCL19, PDGFB, RSPO4, SLC6A2, HSD17B12, BMP2, DPEP1, PAEP, ANGPT1, NTF3, TAFA1, SHMT1, ASMT, ALDH1A3, IL3, WNT10A, APOB, PMCH, RTN4R, ANGPT4, TGFB2, APELA, WNT9A, CCK, GPHA2, CSF2, CYP11A1, SLC18A3, REN, CCL13, TGM2, PROK1, EPO, APLN, RLN2, IL17A, NELL2, PRXL2B, IFNA6, RSPO3, EDN3, DAGLB, EDN1, PSPN, QRFP, CYP17A1, TAFA4, DPEP3, BMP7, NGF, CCL5, ALDH1A1, IL4, GALP, SEMA3F, FGL1, PTGR1, TPO, HDGF, NRTN, EDN2, CEL, NDP, EGF, IL19, GAD2, IL33, UCN, AKR1C1, GHRL, C5, GDF3, VWF, FGF22, DDC, GAD1, GPR15LG, SLC17A6, SULT1E1, CXCL13, NTF4, IL2, CCL24, UTS2, TNFSF10, RBP4, PTGES, IL34, TRH, GRP, PTGES2, DHCR7, IL26, CCL20, CRH, WNT5A, BMP4, GLS, IL12A, BMP5, FGF8, BMP8A, PNOC, KNG1, PI16, LEP, FLT3LG, TGFA, TNFSF9, CXCL16, DAGLA, SHMT2, WNT8B, CD1B, PENK, PGF, CNTF, CXCL6, PTN, TNFSF11, FTL, TAC1, BDNF, FGF7, APLP2, IFNA4, IL22, GPI, SLC17A8, FGF9, C3, EBI3, IL1B, VEGFD, VIP, PDGFD, ARTN, IFNG, ALOX12, CXCL10, SLC6A5, TAX1BP3, SLC29A3, WNT3, GP1BA, SLC6A8, GAL, CYP3A4, GDNF, XCL1, WNT11, GDF9, LTC4S, INHBE, ADM, HSD3B1, GNRH1, IGFBP1, PTGES3, FGF5, HSD17B1, PROC, GIP, BTLA, WNT2, INHBB, SEMA3E, SLC6A13, BTC, TGFB1, LIPA, SLC1A6, TNFSF18, TNFSF13B, CSF1, IGFBP4, INHBA, PNMT, FGF10, SOSTDC1, HBEGF, KITLG, IL24, ANXA1, CCL7, TGFB3, TAC3, PDGFA, OMD, IGFBP2, PDYN, SRD5A3, MMP2, TPH2, SHH, SLC1A3, IL23A, TF, KISS1, PTGIS, PDGFC, IGFBP6, MDK, AKR1D1, IL37, CX3CL1, HFE, UTS2B, NXNL1, CD70, RNASET2, PLAU, AGRN, APOE, SEMA3C, SLC6A4, EREG, TG, PTHLH, SLC1A1, TYR, APOA2, AMH, CCL1, WNT1, CBR1, FGF1, RSPO2, ANGPT2, GDF6, RSPO1, BST2, ALB, HSD17B3, WNT2B, IL27, FDXR, WNT3A, INHA, SLC17A7, HEBP1, SLC29A1, CCL27, SEMA3A, NT5E, VEGFA, SLC1A7, TNFSF12, AVP, FDX2, TPH1, CLU, DHCR24, CORT, HCRT, SLC18A1, DBH, GLS2

Column: 41559_2025_2748_MOESM5_ESM.xlsx-C_porcellus_disambig_calls-Unnamed_5
Genes (336): ALDH1A3, IGF2, GPI, SEMA3C, SHMT1, SLC29A1, TAC3, TPH2, SLC17A8, IFNW1, IFNB1, C5, CXCL10, LTA4H, PDGFB, BMP8B, PTGIS, TPO, APLP2, TNFSF14, TGFA, SLC6A4, C1QL1, SLC1A6, FGL1, INHBC, PENK, DHH, FGF21, RBP4, IGFBP5, RSPO1, DHCR24, LIF, CCL22, NTF4, DPEP1, IGF1, SHMT2, CCL4, PTN, HSD17B12, IL17C, PLG, NMU, CCL27, SEMA3E, AGT, HSD17B3, ANGPT2, VEGFC, DAGLB, APOE, EBI3, MDK, GDF15, WNT5B, VIP, NODAL, LTC4S, ALDH1A1, GLS2, CCL17, SEMA3A, NDP, WNT2, RLN2, BMP5, TNFSF15, CXCL8, SLC6A12, WNT3A, IGFBP1, LIPA, TSHB, TAC1, SULT2A1, TAX1BP3, RNASET2, AKR1D1, IL7, AMH, NPY, NT5E, GPHA2, FDX2, DPEP3, SLC6A6, IL17A, DDC, SLC29A3, CCL20, ANGPT4, TG, HSD3B1, RSPO3, CGA, HGF, SLC10A4, IAPP, WNT7B, NPFF, TNFSF11, SPX, HDGF, TGFB2, EDN2, WNT8B, GAS6, HFE, NRTN, GLS, PNOC, AREG, PTH2, SLC1A3, BDNF, IGFBP3, IL12B, SLC6A5, IL11, TGFB1, OMD, IL18, PI16, F2, BMP2, PLAU, CLCF1, SLC17A7, EREG, PSAP, SRD5A2, TNFSF12, IFNG, RTN4R, BMP15, IL12A, SLC17A6, AKR1C1, TBXAS1, SULT1E1, FDX1, VEGFA, KNG1, VEGFB, WNT11, PRXL2B, TNFSF8, KISS1, PGF, GDNF, NMB, IL1B, SAA1, TAFA4, HSD17B6, CD70, KITLG, PROK2, BMP6, THPO, WNT4, IL5, IL27, IGFBP6, FGF2, PSPN, MST1, UBASH3B, LGALS3, DHRS9, DHCR7, SRD5A3, SLC29A4, GAL, ANXA1, CYP11A1, EDN1, GNRH1, SLC6A9, PDGFC, INHBA, PROC, IGFBP4, IL34, FGF9, CX3CL1, PRL, VWF, NELL2, GHRL, C3, ASIP, GDF10, NPPA, CCL11, IL22, HEBP1, IL17F, CXCL16, CXCL11, WNT16, APOA1, AKR1B1, TNFSF10, HCRT, PROK1, SEMA3F, SLC6A13, PTGES3, REN, IL10, CXCL14, RARRES2, HDC, CYP17A1, SLC29A2, IGFBP2, CCK, CLU, WNT3, PTHLH, HBEGF, GGT1, PTGES2, EGF, GGT5, CCL7, TYR, RNLS, IL36A, GAST, POMC, FDXR, XCL1, FGF1, PDGFD, GDF9, WNT9A, CSF1, IL36B, WNT2B, SLC1A2, FGF7, PTGES, TNFSF13, IL33, IFNA17, CYP3A4, TGFB3, C1QL4, CXCL9, SLC18A2, PDGFA, PMCH, CSF2, LEP, CYP27B1, SLC6A11, PYY, CCL3L3, MMP2, SLC1A1, CBR1, WNT6, LCN2, SLC1A7, INHBB, TAFA5, WNT5A, PDYN, RSPO2, SLC6A2, SLC5A7, ALOX5AP, GAD2, APLN, BMP7, DBH, DAGLA, ADM, INSL3, AVP, IL4, CXCL12, TGM2, IL36G, TAFA1, WNT10A, MSTN, PNMT, FGF3, BTC, IL15, ARTN, SLC6A8, FGF10, ALDH1A2, SLC18A1, NTS, SULT2B1, AGRN, IL23A, GDF3, VEGFD, CCL14, OSM, IL16, NTF3, BMP4, SRD5A1, GDF11, CD1B, HSD17B1, LEFTY2, PTGR1, CXCL5, APOA2, TNFSF13B, INHA, ALOX5, ALOX12, PTPRD, TPH1, IL1A, ANGPT1, WNT7A, GDF1, ADIPOQ, FLT3LG, CNTF, TNFSF18, IL24, NGF, CCL21

Column: 41559_2025_2748_MOESM5_ESM.xlsx-C_porcellus_disambig_calls-Unnamed_6
Genes (322): IFNW1, AGT, SLC6A9, IGFBP1, CSF1, IFNG, GLS, TNFSF14, SLC29A3, SRD5A2, PRXL2B, TAC3, IL1B, SLC6A11, SLC18A2, APOA2, TAFA5, SLC29A4, SLC6A13, ALOX5, HSD17B6, FGF9, GDF9, APLP2, IL36G, AGRN, UBASH3B, OSM, CCL14, IFNB1, IL33, TNFSF10, FDX2, TAC1, AREG, IGF2, GDF10, TGFB1, RARRES2, WNT2B, PDGFC, HDGF, SLC17A7, WNT9A, LCN2, PDYN, BMP15, VEGFB, PNMT, BMP6, TGM2, SLC17A6, KITLG, SLC5A7, SLC1A3, INSL3, WNT10A, C3, IL27, HCRT, CXCL10, HEBP1, GLS2, FGF3, WNT16, LTC4S, NPY, SLC6A4, KNG1, RTN4R, TNFSF11, DDC, TPO, ADIPOQ, CGA, TGFA, IL24, IL4, CYP27B1, TYR, SEMA3A, SLC29A1, IGFBP4, OMD, CLCF1, SLC1A1, EGF, RSPO1, ANGPT2, RBP4, LIF, IL12A, GAD2, PLG, GNRH1, BMP4, RNLS, PTN, LEP, F2, CCL21, TNFSF13, CCL27, GAST, PTGIS, IL34, CBR1, AKR1B1, NTS, PSPN, DHCR24, NGF, BDNF, C1QL4, ARTN, TNFSF13B, IL22, PDGFA, ADM, TGFB3, ALOX12, PDGFD, SHMT1, TAX1BP3, WNT5A, IL16, PTPRD, IL18, EBI3, NPFF, VEGFC, FLT3LG, WNT3, IL15, VIP, ASIP, TGFB2, IL17C, EDN2, PROK1, IGFBP2, FGF10, FGF2, DHCR7, ANGPT4, LGALS3, IGFBP6, TBXAS1, SRD5A1, FGF7, ALDH1A2, NTF4, SEMA3E, CYP11A1, GGT5, WNT7A, NMU, WNT2, FGL1, IL7, CXCL8, GDNF, TNFSF12, POMC, AMH, NODAL, NTF3, FDXR, SLC29A2, CXCL12, DAGLA, GAS6, IGFBP5, IL36A, CNTF, PMCH, CXCL16, EREG, IL17A, HSD17B1, GPHA2, IL1A, KISS1, SEMA3C, GDF15, AKR1D1, RNASET2, HBEGF, GPI, FGF1, IL17F, RSPO2, SLC1A6, BMP2, DHH, ALDH1A3, IAPP, PENK, SEMA3F, TAFA4, IL12B, CCL20, PTHLH, PTGES3, PNOC, SLC17A8, CCL22, NDP, PRL, NRTN, WNT4, CD1B, IL23A, CX3CL1, INHA, GDF3, LTA4H, MST1, PTGR1, SHMT2, NELL2, SULT2A1, C5, WNT5B, PTGES2, HDC, PTGDS, IGFBP3, VEGFA, APOE, SLC6A2, DPEP3, EDN1, TNFSF18, HGF, AVP, TG, CLU, ANXA1, SLC1A7, VEGFD, GHRL, SLC1A2, INHBA, NT5E, SLC18A1, CSF2, HSD17B3, MMP2, DBH, TSHB, INHBB, CD70, CCL17, WNT7B, TPH1, SLC6A6, NPPA, SLC10A4, APLN, IL11, BMP5, GDF11, APOA1, PDGFB, WNT11, REN, WNT3A, GDF1, CCL11, MDK, C1QL1, INHBC, NMB, HFE, FGF21, VWF, TNFSF15, THPO, CXCL14, PLAU, IL5, IL10, DHRS9, DPEP1, PSAP, SRD5A3, CCK, ALOX5AP, CYP17A1, FDX1, SLC6A5, BTC, SULT1E1, PYY, DAGLB, LIPA, MSTN, PI16, PROK2, CXCL6, CXCL9, TPH2, ALDH1A1, TNFSF8, HSD17B12, PTH2, WNT6, IGF1, BMP7, SLC6A12, SPX, CXCL11, ANGPT1, PGF, GAL, TAFA1, RSPO3, PROC, WNT8B, PTGES, IL36B

Column: 41559_2025_2748_MOESM5_ESM.xlsx-M_musculus_disambig_calls-Unnamed_5
Genes (455): SPX, IL4, GRP, RSPO3, DDC, CXCL2, GAL, IGFBP6, IGFBP3, PROK1, CXCL9, SLC6A4, LTA4H, SLC17A7, WNT2B, IL1A, GDF11, TAFA1, NTF3, SLC18A1, SULT2B1, LGALS3, IGFBP5, IFNB1, INHBC, CXCL10, SLC18A2, BDNF, CYP11B2, IFNL3, AGT, INHBE, GGT1, WNT1, RSPO2, SLC29A4, VEGFA, CERS1, HFE, PDYN, EBI3, SEMA3A, CCL2, SLC32A1, CXCL14, DPEP2, BMP7, GPI, CALCA, CLCF1, ALB, DIO3, CCL17, SEMA3E, PPY, NPW, GPHB5, VEGFB, SRD5A3, IL16, RLN2, TGFB2, BMP6, CGA, IL17C, FGF5, WNT4, NPFF, TNFSF11, PLG, IGFL3, IL13, EDN2, SEMA3F, IGFBP2, PNOC, IL12A, CCL25, ANXA1, SLC5A7, RSPO1, SLC6A9, CYP11A1, APELA, SLC6A6, RTN4R, IL10, TGM2, GDF2, IFNA4, TNFSF4, PYY, IL17F, IFNA1, LTC4S, NDP, PRL, C5, IL18, CCL1, SLC6A3, PENK, ANGPT2, FGF3, WNT7A, PTGES3, SLC1A2, NT5E, PROK2, SLC29A3, SLC17A6, GIP, GDNF, CRH, SHMT2, APLN, FTL, WNT10A, TNFSF13, PTH2, IL6, TF, LTA, WNT9A, LTB, IL9, HSD17B1, FGF23, PROC, PTHLH, IL36A, TNFSF8, TNFSF18, CYP19A1, IL27, FGF17, PRLH, BAG6, EREG, SCT, IL1B, ADCYAP1, SST, EGF, IL17A, PSAP, TGFA, C1QL4, TAC3, POMC, SLC6A11, SLC1A1, IGFBP4, LIF, SLC1A7, SLC29A1, PDGFA, NPY, CEL, GLS2, TRH, PDGFB, GHRH, WNT3, CTSG, NSMF, DAGLA, CCL27, TPH2, ALOX5, PF4, BMP2, UTS2, TAFA4, HSD17B3, IL36G, CYP27B1, AVP, GDF5, FGF2, IL36B, GGT5, ALDH1A1, SLC6A5, CD70, NPB, PDGFD, ASMT, UCN2, GDF7, NXNL1, BTC, KISS1, FGF1, HGF, WNT8A, PLAU, CXCL3, IL22, DHCR24, FGF19, CCL21, RNLS, SLC18A3, RSPO4, SRD5A1, IL12B, NMU, GDF10, DHRS9, DHCR7, IL19, ALDH1A3, RARRES2, NMS, PTH, RLN3, FDXR, NTF4, OSM, AKR1D1, GPHA2, MST1, ANGPT4, FGF10, LEFTY1, SRD5A2, CHAT, HSD17B6, TNFSF10, GDF9, APLP2, C1QL2, HBEGF, CCL26, CCL20, SLC1A6, GAS6, CYP17A1, HCRT, IL34, IL38, IGF2, FGL1, PTGES, PNMT, CBR1, FGF9, F2, TNFSF12, IL15, PPIA, PSPN, SAA1, TAC1, NMB, RBP4, PTGR1, GDF3, GHRL, CXCL6, KITLG, CNTF, SLC6A12, LEP, PMCH, EDN1, TNF, PTN, QRFP, LHB, SULT2A1, BMP4, CYP21A2, BMP5, BMP8A, C1QL3, CCL4, IFNG, OMD, CLU, FGF21, SHH, DHH, TPH1, PTGIS, IHH, CXCL16, UBASH3B, TGFB3, AMH, INSL5, FDX1, TBXAS1, REN, CCL3L1, IL11, WNT6, TNFSF14, AGRN, GNRH1, PTPRD, SLC6A1, IL33, FGF7, TAX1BP3, GALP, IL7, IL2, ALDH1A2, LCN2, CYP3A5, TSLP, CXCL12, CCK, EPO, AKR1B1, CCL28, BMP10, GPR15LG, HSD17B12, CCL24, CCL22, UCN, FGF8, SLC1A3, CSF2, WNT5A, TNFSF9, BMP15, GLS, FGF22, IL5, VEGFD, DAGLB, APOE, IL24, SLC29A2, NTS, WNT16, APOA2, PDGFC, GAST, GAD2, KNG1, HSD3B1, BTLA, WNT3A, TNFSF13B, WNT9B, TYR, APOB, IL25, IL23A, VIP, CALCB, GDF6, FASLG, UCN3, SLC6A2, FTH1, INSL3, DPEP1, CCL5, C1QL1, SLC6A13, CX3CL1, GH1, TSHB, APOA1, GDF15, NELL2, SEMA3C, IGFBP1, TPO, PTGES2, GP1BA, NRTN, HDGF, WNT7B, PRXL2B, OXT, THPO, CSF1, MMP2, MDK, SLC10A4, DBH, SLC17A8, TNFSF15, SULT1E1, FGF4, LIPA, CYP3A4, WNT11, HEBP1, DPEP3, NPPA, IFNE, CCL11, WNT8B, C3, SLC6A8, BST2, INHA, VWF, ADM, PGF, GAD1, AREG, NGF, ADM2, INHBA, TAFA5, VEGFC, SHMT1, FGF20, TGFB1, IAPP, CCL19, FGF6, UTS2B, XCL1, FDX2, CSF3, TG, FLT3LG, WNT5B, WNT2, AGRP, ANGPT1, SOSTDC1, LGALS9B, INS, RNASET2, HDC, NPS, ALOX5AP, ALOX12, NODAL, PI16, CCL8, GCG, MSTN, ASIP, CCL13, CORT, CCL7, INHBB, ARTN, IGF1, ADIPOQ, EDN3, IFNK, CXCL13

Column: 41559_2025_2748_MOESM5_ESM.xlsx-M_fascicularis_disambig_calls-Unnamed_5
Genes (428): TF, EDN3, CXCL6, SLC6A5, WNT5B, CXCL1, TGM2, PRXL2B, FGF21, ALDH1A1, IL12B, EPO, SPX, C3, CCL7, RSPO1, RNLS, C1QL3, SLC6A11, CGA, EDN1, MLN, SLC1A1, GHRL, WNT9B, BMP6, LGALS3, CXCL12, PLG, GLS2, IL11, LGALS9, NTS, IL37, BMP4, SLC29A2, WNT9A, ALOX5AP, GPHB5, ADCYAP1, SLC18A1, ANGPT4, CXCL11, RTN4R, IL38, CCL5, GLS, CCL11, NRTN, C1QL4, IL2, ARTN, TSHB, FGF5, GDF7, APOE, LEFTY2, CCK, AGRP, GAS6, FDXR, CLU, PGF, INHA, GAD2, WNT4, INHBE, GDF10, RBP4, FGF4, SLC10A4, ALOX12, AREG, GPR15LG, BST2, TNFSF4, PTPRD, APELA, CCL3, IL20, LIPA, IGFBP1, SLC6A6, GDNF, TYR, TG, ALB, RARRES2, LTC4S, FGF23, HSD17B6, PTGR1, CCL26, FGF7, SLC6A13, NODAL, FGF3, NMS, HCRT, PRLH, AKR1D1, BMP8B, NPS, TGFA, ASMT, CCL4, IL7, CXCL13, CCL17, FGF8, GAD1, FGF20, QRFP, RLN2, VIP, C1QL2, IGF2, TNFSF15, IGFBP6, SLC1A7, BMP10, LGALS9B, GDF5, PNMT, AVP, TAC1, CALCA, VEGFD, SLC6A8, PDGFA, BMP2, IL17F, EBI3, GAL, IL22, SLC29A3, GDF2, FGF10, GGT5, FGF2, CCL14, IFNL1, CX3CL1, TGFB3, APOA2, TSLP, CXCL16, VEGFB, TPO, VWF, IL6, RSPO2, NPPA, PPY, NMU, INSL5, PNOC, WNT11, DHCR7, TPH2, BMP7, EDN2, CTSG, DPEP3, IL27, ANGPT2, WNT2B, CCL28, CBR1, GAST, SLC17A6, SLC17A8, FGF6, MSTN, CCL3L1, SLC6A1, PROC, SLC6A12, CD70, IGFBP2, SLC6A4, BTC, CXCL5, CCL25, DAGLA, WNT8A, IL12A, SLC6A9, IL17A, SLC18A2, IGFBP3, WNT3A, SEMA3A, LTA4H, MDK, FGF17, SEMA3E, SLC6A2, IHH, WNT8B, WNT6, PDGFB, TPH1, ALDH1A2, LIF, PENK, RLN3, UBASH3B, PF4, CALCB, ADM2, PDGFD, TNFSF10, TNFSF12, DDC, BMP15, GPHA2, KNG1, WNT5A, CLCF1, PROK2, TNFSF13B, PTN, SULT2A1, IL33, HSD17B3, CYP21A2, HSD17B1, IL1B, ANXA1, GGT1, TGFB2, ERVH48-1, CCL24, IFNA17, CCL21, GNRH2, TAX1BP3, OMD, IL36B, DPEP2, GDF3, HSD3B1, MST1, IL36G, SLC29A1, TRH, IL34, IGFBP5, WNT7B, CCL1, FGF1, ALDH1A3, IL16, DHRS9, NELL2, CD1B, PRL, CEL, PTHLH, HFE, GHRH, SEMA3C, CXCL9, WNT3, AKR1B1, F2, IL1A, TNF, IL15, NDP, FDX1, OXT, TNFSF11, GPI, TAFA4, EREG, UTS2, CXCL8, C1QL1, PDGFC, CCL22, WNT1, PTGES3, HBEGF, SLC18A3, IGFL1, KISS1, NPB, CRH, SULT1A4, IL9, NT5E, LEP, TAFA5, HDC, IL36A, DHH, WNT16, PI16, POMC, ANGPT1, WNT7A, PYY, IL24, IGFBP4, DHCR24, GNRH1, IL21, GIP, IL18, SULT1E1, MMP2, GDF15, LTB, CSF3, CCL13, PDYN, BTLA, SLC29A4, TNFSF18, ADIPOQ, IL26, APOB, PSAP, CCL18, FGF9, CCL16, NPY, PMCH, CCL8, NPFF, XCL1, INHBB, GALP, IL23A, C5, SHMT1, FDX2, GH1, BDNF, PPBP, VEGFC, IFNA14, HGF, PLAU, IL10, FGF19, IFNA4, CCL19, GRP, SLC1A3, THPO, EGF, KITLG, CORT, FGL1, UCN, NGF, CHAT, IGF1, RNASET2, DAGLB, SLC1A2, CCL2, CSF1, SRD5A1, INHBA, CXCL2, GCG, TGFB1, SLC1A6, IFNL3, TAC3, SLC5A7, ALOX5, GDF1, DPEP1, SOSTDC1, OSM, IGFL3, UTS2B, SRD5A2, REN, CYP3A4, PAEP, TAFA1, VEGFA, TNFSF13, HSD17B12, SLC32A1, PTH, HEBP1, TNFSF14, PROK1, RSPO3, RSPO4, WNT2, UCN3, DBH, IFNG, INS, SAA1, NTF3, IFNK, IAPP, LTA, IL19, WNT10A, AGT, HDGF, TNFSF8, GDF6, UCN2, PTGES, APOA4, IFNB1, FASLG, CXCL14, ADM, SHH, SHMT2, IL25, CCL20, SEMA3F, CXCL10, SST, APLP2

Column: 41559_2025_2748_MOESM5_ESM.xlsx-M_fascicularis_disambig_calls-Unnamed_6
Genes (385): OSM, CYP3A4, TNFSF13, SHMT1, CCL13, DPEP1, PLAU, GAS6, POMC, WNT7B, FGF10, IL36A, TNFSF8, OMD, NTS, GDF10, TAFA1, INHBA, NGF, RNASET2, EDN2, PTGDS, WNT16, CX3CL1, IL7, CCL21, IL1B, REN, IGFBP6, SLC29A3, SST, GIP, IL26, CCL1, GLS, LTA4H, TNFSF12, ADIPOQ, MDK, WNT10A, IL12A, ALB, BMP15, PDGFD, APOA2, CCL15, SRD5A2, GHRH, AREG, IGFBP4, EREG, NPB, GHRL, IL36G, SLC17A6, SLC6A9, ADCYAP1, TNFSF11, WNT3A, CTSG, PPY, HSD17B1, HBEGF, UCN2, FGF4, TAFA4, TNFSF10, PMCH, DBH, CXCL12, C5, ANGPT2, TNFSF13B, GNRH2, CCL26, EPO, CGA, DHCR7, NRTN, ANGPT4, SEMA3F, AVP, FDXR, HSD17B12, GALP, SLC18A3, PDGFB, RLN3, PTHLH, ANGPT1, APLP2, FDX2, QRFP, TAC1, IL2, BMP2, TNFSF14, SULT1E1, TNFSF4, CCL11, IGFBP5, TGFB2, EDN1, IL21, MLN, NELL2, C1QL2, PROK2, SEMA3E, RLN2, HSD17B3, IFNA14, VEGFD, LIPA, ALDH1A2, RSPO4, IAPP, TAX1BP3, IGF1, SLC18A1, BMP7, ADM2, PF4, FGF20, IL33, SLC1A7, FGF23, VEGFC, ALOX5AP, PDGFC, ARTN, IL6, CXCL5, CCL25, PPBP, KNG1, C1QL1, GPR15LG, PTN, BTC, AGRP, PNOC, TSLP, NTF3, THPO, WNT8B, SLC6A2, PRLH, LEP, IGFBP3, ALOX12, UTS2, TAC3, PGF, UBASH3B, CXCL8, GDF1, RSPO3, GAST, ANXA1, SOSTDC1, NMU, INS, GNRH1, GRP, PTGR1, PRL, INSL5, WNT9B, CXCL11, ADM, SLC6A13, VIP, CXCL9, SLC29A1, HGF, PAEP, CCL19, FGF8, TGFB3, TPH2, UCN, CXCL14, FGF7, PDYN, SULT2A1, IL9, INHA, CCL2, NT5E, WNT2B, IL1A, GDF6, SLC1A6, WNT5A, NDP, SLC1A3, VEGFA, CXCL1, KITLG, WNT2, SLC1A2, PROC, IL11, CXCL10, CSF3, BMP10, TNFSF15, PI16, CXCL6, BMP4, SHMT2, NPFF, GDF2, WNT7A, BDNF, IL17A, WNT8A, LTB, IL36B, SLC17A8, CRH, F2, TNF, SLC29A2, IL12B, FGF3, IFNL1, C1QL4, RSPO2, FGF19, IGF2, OXT, LGALS3, APELA, PLG, CLCF1, TNFSF18, HSD3B1, DAGLB, MSTN, IL10, NPY, FGF9, IL34, NPPA, DHCR24, IFNG, GAD1, BMP6, GDF5, UTS2B, FASLG, KISS1, CD70, IGFBP1, GDF3, FGF5, ALOX5, FGF2, SLC6A11, CALCB, CCL14, DHRS9, SLC6A5, SLC6A1, SLC5A7, ALDH1A3, LIF, SHH, PENK, CXCL13, AKR1D1, SEMA3A, SRD5A1, IL17F, ALDH1A1, SLC6A4, HCRT, VWF, CHAT, CSF1, MMP2, BTLA, IHH, SLC32A1, RBP4, TYR, IFNK, VEGFB, IL37, CALCA, TGM2, SAA2, WNT1, IL22, WNT4, CORT, NMS, EGF, IL16, NPS, AGT, EBI3, GDF15, CXCL16, IL20, TGFB1, FDX1, INHBE, GDF7, LTA, TF, SLC18A2, CLU, UCN3, SPX, FGL1, C1QL3, SLC6A6, HFE, SLC6A12, GDNF, DHH, PROK1, IGFBP2, GAD2, IL15, GGT5, DPEP2, SEMA3C, CCL16, PSAP, IFNB1, GPHA2, CCL17, RSPO1, NODAL, IL27, WNT3, WNT11, IL38, HEBP1, HSD17B6, PTGES, CCK, AKR1B1, PTPRD, SLC29A4, IL19, APOB, TRH, MST1, PTH, DAGLA, RTN4R, IL24, IL25, SLC1A1, GPHB5, GLS2, HDGF, RNLS, IL18, PNMT, FGF21, IL23A, CEL, CCL28, SLC10A4, HDC, IGFL3, TSHB, DDC, GCG, CBR1, EDN3, APOE, CCL8, INHBB, FGF6, CCL7, WNT9A, DPEP3, CCL18

Column: 41559_2025_2748_MOESM5_ESM.xlsx-H_sapiens_disambig_calls-Unnamed_1; 41559_2025_2748_MOESM5_ESM.xlsx-H_sapiens_disambig_calls-Unnamed_5
Genes (468): WNT9A, TAC3, SLC1A1, INHBA, CCL25, GNRH2, CTSG, PDGFB, TNFSF13, PSAP, PRL, CSH2, KNG1, HCRT, CSH1, BMP8A, LEFTY2, CEL, AKR1B1, CLU, GDF9, SLC6A4, IL15, LEFTY1, GAS6, HSD3B1, CD1B, INSL3, C5, OMD, IL21, BMP4, GHRH, IL26, WNT8B, IAPP, XCL1, TF, C3, IFNB1, IGFBP5, GCG, CCL1, IGFL2, IL20, TNFSF18, SHH, CCL28, VIP, IL25, SULT1E1, IL33, CCL20, TBXAS1, IL1B, RBP4, APLP2, CCL19, IL4, UCN2, CXCL3, CALCA, IFNL2, INHA, ALOX5, NMB, NRTN, NPPA, NMS, SLC6A9, IL24, CHAT, PPBP, RSPO2, IFNL3, WNT10A, CX3CL1, PROK1, PLAU, CGB7, ASIP, CSF3, FDXR, LGALS9, SST, ASMT, SLC29A3, TNFSF9, SLC6A6, LCN2, FGF6, RLN1, SLC6A12, LGALS3, TGFA, SLC1A3, C1QL3, IL7, IFNG, CCL24, NTF3, PPY, IGFL3, AMH, GGT1, IGFBP2, CD70, IL34, WNT7B, BTLA, IL36B, DBH, NPW, PTGDS, F2, WNT7A, THPO, TSLP, IL37, WNT1, DAGLB, TNFSF13B, IGF2, CCL7, GDF10, NTS, CLCF1, POMC, RNLS, CGB2, GDF7, GPR15LG, CYP11B1, NPFF, HSD17B1, HDC, CALCB, NODAL, UTS2, BMP5, IGFBP4, RARRES2, PDGFC, GLS, ANGPT2, PTGES2, IL27, IGFL1, IGFBP3, KITLG, BMP2, RTN4R, IGFBP1, SOSTDC1, EDN3, FGF7, CCL27, CCK, CSF1, AGT, SHMT2, NMU, ALDH1A2, GPHB5, BMP7, PDGFA, FGF10, AGRN, CCL22, HSD17B12, WNT16, SLC18A2, CYP11A1, TAFA1, APOA1, PTGES3, CCL2, CGB3, FGF19, FGF4, OSM, FGF8, DPEP3, MMP2, MST1, CCL11, QRFP, SLC32A1, GALP, NDP, NPY, LTC4S, MSTN, IL17C, CYP19A1, SLC18A1, PNOC, WNT8A, VEGFC, VWF, APELA, SLC1A6, TG, GDNF, GLS2, IL13, IL23A, GNRH1, PNMT, PI16, SHMT1, SLC6A8, GH1, WNT3A, HDGF, FLT3LG, GAD2, TNFSF12, WNT2B, SLC18A3, CXCL9, REN, RSPO1, CBR1, IL38, CCL3L3, PLG, NTF4, CXCL8, INSL5, NPB, DHCR7, TSHB, RSPO3, TPO, PDYN, ALOX5AP, NT5E, VEGFA, CCL8, WNT11, FDX2, CXCL16, BST2, PGF, SLC6A11, EPO, IFNK, PF4, HSD17B3, UCN, FGF2, NELL2, SLC29A2, CYP21A2, WNT6, PRXL2B, PPIA, FTH1, SLC6A2, IFNA1, SEMA3E, GH2, SPX, NGF, IFNA5, TAX1BP3, XCL2, FGF3, CGB1, CXCL12, IL16, PTGR1, FGF9, VEGFD, INHBE, WNT5B, SAA1, IL12B, CCL17, CGA, GIP, WNT2, DPEP2, IFNL1, CNTF, AKR1C3, CXCL5, IL17A, SLC17A8, IL22, LIPA, SLC6A13, SEMA3F, LTA4H, TRH, IL1A, APOE, CXCL13, FASLG, NSMF, CYP17A1, BTC, TPH2, CYP3A4, ERVH48-1, CYP27B1, GHRL, EREG, MLN, IL5, TNFSF11, TGM2, ALDH1A1, KISS1, SLC5A7, NXNL1, DHH, LEP, PTGES, GDF3, RLN2, INHBC, CCL13, PMCH, IGFBP6, GDF5, MDK, CXCL14, ALOX12, BDNF, PTGIS, FGF20, FTL, IHH, HGF, GAD1, CXCL10, SRD5A2, OXT, HBEGF, IL36G, IL10, BMP6, ANGPT4, ARTN, UTS2B, AVP, CCL4, APOB, DHRS9, SLC6A1, SLC1A2, DHCR24, AREG, VEGFB, IL12A, IL2, FGF17, AGRP, CXCL6, GDF15, SLC10A4, WNT4, FGF23, GGT5, CORT, ADIPOQ, PTH, GRP, IL19, FGF22, CCL5, GDF11, DDC, PTN, IGF1, SLC29A1, SRD5A1, GDF6, TNFSF15, DIO3, FDX1, PROK2, PRLH, TAC1, ADM2, CRH, TGFB3, CCL26, TNFSF4, PSPN, WNT3, CXCL11, IL17F, GPHA2, SLC17A7, TAFA4, SRD5A3, UCN3, CXCL2, IL18, EBI3, HFE, SLC17A6, ALDH1A3, C1QL2, EDN2, TAFA5, SEMA3C, C1QL4, EDN1, TGFB1, PYY, PTH2, PROC, ADCYAP1, TGFB2, PDGFD, WNT5A, HEBP1, APOA2, TPH1, BMP15, GP1BA, RSPO4, IL6, CXCL1, SULT1A1, GPI, FGF1, SULT2A1, EGF, DAGLA, IL11, ALB, UBASH3B, INHBB, ANXA1, HSD17B6, APLN, TYR, FGL1, PTHLH, TNFSF8, PAEP, SLC29A4, SLC1A7, IFNE, C1QL1, DPEP1, ANGPT1, CCL21, FGF5, TNFSF10, LHB, AKR1D1, ADM, IL3, SLC6A5, PENK, GAL, LIF, SEMA3A, GAST, RNASET2, CSF2, TNFSF14

Column: 41559_2025_2748_MOESM5_ESM.xlsx-Escalation_PIC-Phylogenetic_independent_constrasts_analysis_for_escalation_hypothesis_testing
Genes (212): REN, CCL25, NGF, RSPO1, GAS6, NELL2, HBEGF, ANGPT4, APP, IL6, FGF1, CXCL13, ANGPT1, RARRES2, ENTPD1, IL27, C1QL3, IL1A, IL36G, VEGFA, GHRL, ANXA1, CXCL11, PLAU, TNFSF13B, MST1, WNT11, BMP7, NRTN, WNT5A, WNT10A, KNG1, APLP2, FGF7, TAC3, BDNF, TNF, IGF2, NTF4, CORT, LIF, TNFSF12, EPO, PPIA, WNT9A, CCK, C4A, NPY, TAFA5, IL16, RNASET2, CXCL2, PROC, WNT7A, NTF3, WNT7B, LGALS9, ADM, PGF, CXCL8, TGFB1, IL17F, SOSTDC1, AGRN, RLN2, TNFSF10, TNFSF8, APOA2, PI16, CCL2, GIP, WNT5B, FGF2, CCL17, IL18, F2, SEMA3E, TNFSF13, VEGFB, IL12A, BMP2, NMU, IL23A, FGL1, C3, IL1B, WNT2B, KITLG, CD70, HCRT, LGALS3, BMP4, TAX1BP3, APELA, LCN2, INHBB, TGFB2, CXCL10, APOA1, AGT, GDF9, VEGFC, CLU, THPO, RNLS, ANGPT2, XCL1, EGF, AVP, RSPO2, IL11, JAG1, SEMA3A, WNT3A, FTH1, APLN, TAFA4, INHA, CSF1, FTL, WNT3, DKK2, EREG, SEMA3C, AREG, CCL5, JAG2, TGM2, CCL27, KISS1, APOE, NTS, PDGFB, C5, IL15, RSPO3, PTPRD, TNFSF11, NODAL, CCL21, PDGFD, WNT4, HGF, NMB, BMP6, AMH, IL7, TGFA, IGF1, PNOC, PSAP, PTN, MDK, RBP4, PDGFA, GDF15, GDF10, ARTN, IFNG, NDP, HFE, EBI3, IL33, CX3CL1, GDNF, FGF9, GDF6, TF, CCL8, PDGFC, FGF10, GAL, BMP5, BMP8A, SEMA3F, CCL13, EDN1, WNT6, TNFSF15, GDF11, TNFSF18, VEGFD, OSM, GAST, TGFB3, BTC, INHBA, RTN4R, CXCL12, CLCF1, LTB, PTHLH, LEP, GPI, VWF, CCL7, PYY, SAA1, IL34, HDGF, CCL24, C1QL1, CCL14, CXCL9, WNT2, CCL4, IL10, PENK, WNT16, DKK1, CXCL16, CXCL14

Column: 41559_2025_2748_MOESM5_ESM.xlsx-Escalation_PIC-Unnamed_1
Genes (211): TREM2, CCR5, PDGFRA, STRA6, PROCR, BMPR1B, OXTR, FGFR2, MERTK, S1PR2, AVPR1A, APLNR, ERBB4, GPR39, CXCR1, IL2RB, NRP1, IL15RA, IFNGR1, ABCA1, CUBN, ROR2, SORL1, RXFP1, AGTR1, NTSR1, MPL, TGFBR3, RXFP2, SSTR2, FZD5, AXL, NMUR1, CD4, TLR8, PIGR, PTPRZ1, ERBB3, P4HB, OSMR, KREMEN1, IL18R1, AMFR, CSF1R, SCARA5, IL1R2, OPRM1, ACVR1, CCR4, GFRA2, LGR6, CXCR5, MUSK, EGFR, F2RL3, GFRAL, OPRK1, PTH2R, FLT1, IL27RA, FZD10, CD27, TNFRSF11B, LRP5, PLXNA4, FZD4, GPR37, NRP2, ACKR4, BMPR2, TNFRSF13B, FZD1, LAG3, C5AR1, IL7R, CCR9, TACR1, IL17RC, CALCRL, IL23R, EDNRA, HAVCR2, FGFR4, FZD9, NTRK1, ADGRG1, IL1R1, NUCLEOLIN, GPR37L1, CCRL2, LIFR, GFRA3, PLAUR, BMPR1A, ROBO3, CXCR6, GIPR, F2R, IL33R, C3AR1, FZD2, GP1BA, IL17RA, FLT4, F2RL2, LEPR, BDKRB2, ERBB2, NGFR, ADGRB2, CFC1, SORT1, TFRC, EPOR, NPY5R, IL10RA, IL12RB1, CCR1, CX3CR1, IL12RB2, ACKR2, PTH1R, KISS1R, FPR2, IL6R, IL11RA, CD48, ACKR1, NTRK2, IL1RAPL1, ACVR2A, IGF1R, IL2RG, ADGRB1, TNFRSF10A, FZD6, PDGFRB, ACVR2B, KIT, TGFBR2, BSG, KDR, ACVR1B, AVPR2, IL1RAP, TFR2, CMKLR1, IL10RB, FZD7, GFRA1, TEK, TNFRSF1B, IGFBP1, CCR7, TGFBR1, TNFRSF17, ADGRB3, ACVR1C, FZD3, FGFR1, TACR3, TNFRSF21, IFNGR2, TNFRSF18, SSTR1, HCRTR2, CCKBR, TNFRSF25, CCR2, ALK, GALR1, ROR1, GRPR, EDNRB, FPR1, MET, XCR1, CCR3, TNFRSF13C, LGR4, ADORA3, ATP6AP2, ACKR3, TNFRSF11A, TNFRSF1A, FZD8, LRP6, SLC22A17, FGFR3, AMHR2, IL36R, TYRO3, CXCR4, OPRD1, NTRK3, OPRL1, TNFRSF12A, NPY1R, LTBR, CCR10, LGR5, CXCR3, MST1R, TNFRSF8, IGFBP3, VASN, CXCR2, ATP2B4, C5AR2, CNTFR, PLXND1

Column: 41559_2025_2748_MOESM7_ESM.xlsx-Escalation_Branch_Changes-Unnamed_2
Genes (349): TAC3, AGRN, TNF, PTH, DPEP3, VIP, PROC, INSL3, CCL20, CXCL5, FTH1, RSPO1, TF, PMCH, SEMA3C, VEGFD, FGF17, TGFA, SLIT1, VEGFC, IGFL1, PROK2, APLP2, AVP, TYR, HSD17B3, TNFSF18, F2, AKR1C3, RSPO2, GCG, LTA, XCL2, CCL28, CCL1, LGALS9, APLN, VEGFA, ADCYAP1, CXCL16, RTN4R, PNMT, GAST, TNFSF10, FLRT1, UCN3, FLT3LG, GDF15, CCK, HDC, IAPP, EREG, CXCL8, FGF1, CCL19, CCL8, KITLG, COL4A3, FGL1, CCL16, FGF7, ENTPD1, C1QL3, ASIP, GALP, GRP, COL4A2, SLIT2, CCL15, APOB, TGM2, NTS, PGF, MDK, JAG1, SULT2A1, CCL26, NMB, PTGR1, DPEP2, PDGFB, PPBP, IGFL3, ALDH1A2, AKR1B1, VEGFB, NTF3, INHBE, HDGF, CALCB, GHRH, CYP3A4, PAEP, LTB, DAG1, CCL7, DPEP1, SEMA3A, RLN1, GNRH1, DHCR24, LGALS3, C5, RNASET2, TNFSF13, THPO, PDGFC, SULT1A1, SAA1, JAG2, INHBC, FGF22, PTGES2, ANGPT2, CHAT, RARRES2, NPPA, NPW, NPB, MST1, PTGIS, RSPO3, THBS1, SOSTDC1, MLN, NPS, CCL3L1, SST, LEP, DAGLB, NTN1, RSPO4, BTC, CXCL10, IL34, XCL1, CCL4, CCL13, CD70, APELA, PDYN, GH2, ALDH1A1, TBXAS1, HBEGF, TGFB2, APOA1, FASLG, SLITRK2, THBS2, TNFSF8, GNRH2, DHRS9, CCL17, PTH2, BDNF, GAL, PDGFD, PTGES, SEMA3E, TGFB3, SULT1E1, CCL23, REN, TGFB1, TAFA4, PPIA, THY1, CCL25, OXT, SLITRK5, NTN4, SFTPD, CXCL1, PDGFA, IGF2, AKR1D1, FGF2, CCL11, GGT1, BST2, C1QL4, SLITRK4, RLN2, FGF3, TNFSF9, FGF9, CYP19A1, NMU, CYP11B2, GPI, CORT, PROK1, COL4A5, TNFSF13B, PLAU, SRD5A1, EDN1, FTL, BTLA, DAGLA, GPR15LG, HGF, PI16, COL3A1, DKK2, ANGPT1, RELN, CCL27, PRXL2B, HFE, FGF5, FLRT2, CBR1, ALDH1A3, CCL14, NPY, C1QL1, INS, CYP17A1, TAFA1, PPY, PTGDS, CSH1, CYP21A2, KISS1, AREG, TNFSF15, RNLS, PNOC, COL4A6, CCL3, RBP4, UCN, GIP, CCL2, CXCL6, NSMF, TRH, EPO, LAMA2, GAS6, CXCL3, SCT, CXCL12, NPFF, FGF8, LIPA, EGF, SRD5A3, TAC1, LCN2, NELL2, FGF4, TPO, TNFSF14, WNT5A, HSD17B1, HCRT, GH1, APP, FGF20, UTS2, IGF1, COL4A4, FGF10, ANXA1, SRD5A2, HSD17B6, HEBP1, GHRL, SLITRK3, PSAP, PTGES3, UCN2, COL4A1, NMS, DDC, CCL18, INSL5, TSHB, CCL5, TNFSF4, ALOX12, FLRT3, RLN3, PTHLH, UTS2B, TAX1BP3, SEMA3F, CSH2, HSD3B1, IGFL2, CXCL13, PF4, FGF6, NGF, ANGPT4, DHCR7, ASMT, UBASH3B, DKK1, CX3CL1, LTA4H, PTPRD, EDN3, PYY, IL16, CCL22, CYP11A1, LHB, PTN, CRH, SLITRK6, CSF1, HSD17B12, AGT, POMC, EDN2, CCL21, CYP11B1, SLITRK1, PENK, C3, KNG1, C4A, TAFA5, ADM, LTC4S, BAG6, CALCA, CXCL9, CEL, TNFSF11, IGFBP3, PRLH, NTF4, CXCL2, C1QL2, CCL24, CXCL14, IL13, PRL, QRFP, CSF3, TNFSF12, CXCL11, CYP27B1, CTSG

Column: 41559_2025_2748_MOESM7_ESM.xlsx-Escalation_Branch_Changes-Unnamed_3
Genes (344): RXFP3, TNFRSF1A, NTRK1, MCHR2, FLT1, CHRM3, FGFR4, BSG, OPRK1, TRHR, PTGFR, NPR1, TSHR, RXFP4, TNFRSF17, BDKRB2, APOBR, THRB, PGR, ATP6AP2, ADCYAP1R1, ADGRG1, NPFFR1, NTSR1, ESR1, TNFRSF4, PTGER2, ACKR2, PLXND1, HTR2C, NMUR1, CNR1, PTGDR2, C5AR1, GHR, CD27, GPR15, GPR17, CXCR1, NRXN3, CCR3, GRPR, PTGDR, MC4R, TNFRSF11B, VDR, GPR55, MLNR, TAAR1, FGFR2, CX3CR1, PPARG, OXTR, NMUR2, NPY5R, MST1R, NUCLEOLIN, HCRTR1, CRHR1, VIPR1, APLNR, TNFRSF13C, FPR2, LILRA4, ERBB4, CCR8, PTGER1, TNFRSF10C, ADRB1, NR3C2, CXCR3, LEPR, CD7, RORA, SSTR4, TNFRSF8, ERBB2, HTR7, UNC5A, TEK, ADRB3, P4HB, OLR1, ROBO1, TNFRSF11A, PTGIR, PTH2R, S1PR2, NTSR2, CD36, NR1H3, FLT3, INSR, LGR6, TYRO3, TNFRSF25, CCR10, DCC, PLAUR, AGTR2, BDKRB1, DSCAM, HTR5A, GPR143, PROCR, CHRM4, PAQR6, PPARD, HCRTR2, FLT4, ROR2, HTR2B, CCKAR, NMBR, EPOR, C5AR2, PTPRZ1, ADGRB1, DRD5, HTR3B, TNFRSF10B, OPRL1, HTR1D, PDGFRA, GALR3, LAG3, CHRM5, MTNR1A, IL1RAPL1, KIT, TACR2, HTR4, CCRL2, LTB4R2, EDNRA, HTR3C, F2R, ACKR1, RORB, SCTR, SORL1, GIPR, TACR3, IL1RAP, ACVR2B, ROBO2, ADGRE2, NTRK2, NPBWR1, RORC, ADGRE5, CCKBR, UNC5D, SSTR3, RAMP3, CNR2, TNFRSF10A, UNC5C, GHSR, CD4, ADGRL3, LHCGR, CXCR4, AGTR1, OPRD1, ADGRB2, GALR1, ADORA3, PRLHR, ACKR3, NGFR, ADGRL1, MET, TLR8, EGFR, TNFRSF6B, ADRA1D, LRP6, PPARA, HTR1A, CALCR, NR1H2, DRD3, TGFBR3, GCGR, MTNR1B, CMKLR2, PAQR9, SCARA5, ERBB3, TACR1, AVPR2, ADGRB3, ESR2, CCR6, HTR3E, IGFLR1, NPSR1, LRP8, ATP2B4, PTPRD, NR1H4, TFRC, DPP4, CCR4, ADRA2C, NPY2R, UNC5B, SORT1, LTBR, FGFR1, DRD2, VIPR2, GPER1, C3AR1, ADRA2B, XCR1, LTB4R, NPY1R, GPR37, CXCR2, ABCA1, HTR1E, HTR3A, CHRNA7, F2RL3, ADRA1B, HRH3, ROR1, ALK, NRP2, TFR2, MC3R, DRD4, CXCR6, CSF1R, HAVCR2, VLDLR, ADGRL2, AXL, PTPRS, ADGRG6, TNFRSF14, NPBWR2, SSTR1, SLC22A17, CHRNA1, CMKLR1, F2RL2, ACVR2A, CCR9, CCR7, CHRM1, GHRHR, PROKR1, PLXNA4, SSTR5, NRP1, GLP2R, FPR1, AR, RXFP2, HTR1F, HTR3D, CRHR2, ADRB2, CXCR5, CCR2, CYSLTR1, HTR6, GPR75, RXFP1, PTH1R, SSTR2, HTR2A, PDGFRB, MC1R, ADRA1A, VASN, TNFRSF10D, PAQR8, GPR37L1, KISS1R, LRP5, LGR5, HRH2, CYSLTR2, TNFRSF1B, NCR3, DRD1, TNFRSF21, UTS2R, KDR, GALR2, AMFR, NR1I2, IL13RA2, ACKR4, SUSD2, IGF1R, MPL, PROKR2, HTR1B, FPR3, MCHR1, LGR4, FAS, AVPR1A, GPR39, HRH4, MC2R, TNFRSF12A, TNFRSF18, TBXA2R, MERTK, PAQR7, PIGR, PRLR, CHRM2, CCR5, QRFPR, EDNRB, FGFR3, PTGER4, AVPR1B, NPFFR2, ADRA2A, CD48, GLP1R, STRA6, GNRHR, ROBO3, PAQR5, CSF3R, OPRM1, NTRK3, MC5R, TMEM219, PTGER3, CCR1, HRH1, TNFRSF9, TNFRSF13B, NR3C1
